Source: Rummagene, which extracts columns of genes from supplementary tables. Genes are given as human symbols even where the study used another organism, and not in the table's order.

Genes (8): CXCL10 CXCL8 CXCL9 IFNAR1 IFNB1 IL12A IL12B IL15RA
Column: jciinsight-10-190244-s022.pdf-2-CCL2

Genes (8): CCL5 CXCL11 IFNGR2 IL10 IL15 IL18 IL23A IL32
Column: jciinsight-10-190244-s022.pdf-2-Unnamed_0

Paper: PMC12288899
